Paper: PMC3578059
Source: Rummagene, which extracts columns of genes from supplementary tables. Genes are given as human symbols even where the study used another organism, and not in the table's order.

Column: v1.xml-Table_1-Gene_name
Genes (6): ATP10A, MAGEL2, MKRN3, NDN, SNURF, UBE3A
